Paper: PMC4346366
Source: Rummagene, which extracts columns of genes from supplementary tables. Genes are given as human symbols even where the study used another organism, and not in the table's order.

Column: jir-8-059.nxml--Abbreviation
Caption: cycles using a Rotogene device (Qiagen). mRNAs evaluated in the study are listed in **Table 1**  List of messenger RNAs evaluated in the studyHMOX1HMOX2NOX1CATGPX3GSRPRDX6SOD3PTGS1PTGS2PTGDSPTGESPTGISALOX5ALOX12ALOX15IL1AIL1BIL2IL5IL6IL10IL12BIL20IL21
Genes (25): ALOX12, ALOX15, ALOX5, CAT, GPX3, GSR, HMOX1, HMOX2, IL10, IL12B, IL1A, IL1B, IL2, IL20, IL21, IL5, IL6, NOX1, PRDX6, PTGDS, PTGES, PTGIS, PTGS1, PTGS2, SOD3
